Paper: PMC3718033
Gene lists read by software from the paper's tables and supplementary files (Rummagene). Names were converted to human gene symbols, whatever the organism studied; row order is not kept.

Column: v1.xml-TABLE_V-HUGO_gene
Genes (10): CD300C, CLMB, E2F3, MMEL1, NRCAM, PARP3, PRSS16, RSU1, SNX19, TSPYL5
